Gene lists read by software from the paper's tables and supplementary files (Rummagene). Names were converted to human gene symbols, whatever the organism studied; row order is not kept.

Genes (13): ATP2C1, COQ3, DIMT1, GLIPR2, HSD17B7, LARS2, MRPL13, PRIM2, PSMD14, RPL23A, SKIC2, TANGO6, VPS41
Column: LSA-2018-00253_TableS3.xlsx-Sheet1-Unnamed_2

Paper: PMC7283134
